Paper: PMC10157977
Source: Rummagene, which extracts columns of genes from supplementary tables. Genes are given as human symbols even where the study used another organism, and not in the table's order.

Column: 12864_2023_9298_MOESM3_ESM.xlsx-Sheet1-Unnamed_1
Caption: We also identified inbreeding depression signals with significant adverse effects on SM trait (Fig. **3**)  Additional file 3: Table S3. Genes associated with inbreeding depression of sperm motility trait
Genes (67): AFG1L AGT ARID3B ATG5 BEND3 CD24 CIMAP1C CLDN20 CLK3 COG2 COMMD4 COX5A CPLX3 CRYBG1 CSK CSPG4 CYP1A1 CYP1A2 EDC3 ETFA FAM219B FBXO22 HACE1 HMG20A IMP3 ISL2 LIN28B LINGO1 LMAN1L MAN2C1 MPI NEIL1 NOX3 NR2E1 OSTM1 PDSS2 PEAK1 POPDC1 POPDC3 PPCDC PREP PRMT6 PSTPIP1 PTPN9 QRSL1 RCN2 RPP25 RTN4IP1 SCAMP2 SCAMP5 SCAPER SCML4 SEC63 SIN3A SNUPN SNX3 SNX33 SOBP TFAM TFB1M TIAM2 TMEM266 TSPAN3 UBE2Q2 ULK3 ZNF239 ZNF32
